Paper: PMC12466125
Source: Rummagene, which extracts columns of genes from supplementary tables. Genes are given as human symbols even where the study used another organism, and not in the table's order.

Column: mmc2.xlsx-Table_S1-Table_S1_Childhood_cancer_predisposition_genes_included_in_this_analysis_Genes_are_reported_together_with_the_HGNC_description_chromosome_cytoband_and_source
Genes (329): ABCB11, ABL1, ABL2, ABRAXAS1, ACD, AIP, AKT1, ALK, AMER1, ANKRD26, APC, ARHGEF12, ARID1A, ARID2, ARID5B, ARMC5, ASXL1, ATM, ATR, ATRX, AXIN2, BAP1, BARD1, BCL10, BCR, BLM, BMPR1A, BRAF, BRCA1, BRCA2, BRIP1, BTK, BUB1, BUB1B, BUB3, CAMTA1, CASP8, CBFA2T3, CBL, CDC73, CDH1, CDH11, CDK4, CDKN1A, CDKN1B, CDKN1C, CDKN2A, CDKN2C, CEBPA, CEBPE, CHEK2, COL7A1, CPAP, CREBBP, CTC1, CTNNA1, CTNNB1, CTR9, CYLD, DDB2, DDX11, DGCR8, DHCR7, DICER1, DIS3, DIS3L, DIS3L2, DKC1, DOCK8, DROSHA, EGFR, ELANE, ELP1, EP300, EPAS1, EPCAM, ERBB2, ERCC1, ERCC2, ERCC3, ERCC4, ERCC5, ERCC6, ERCC8, ERG, ETV6, EXO1, EXT1, EXT2, EZH2, FAH, FAN1, FANCA, FANCB, FANCC, FANCD2, FANCE, FANCF, FANCG, FANCI, FANCL, FANCM, FAS, FBXW7, FGFR1, FGFR2, FGFR3, FH, FHIT, FLCN, FLT3, FMR1, FOXO1, FOXO3, FOXO4, FOXP1, GATA2, GATA3, GBA1, GDNF, GJB2, GLI3, GNAS, GPC3, GPC4, GPR161, GREM1, HABP2, HFE, HMBS, HNF1A, HOXB13, HRAS, IDH1, IGF2, IGF2R, IKZF1, IKZF3, ITK, JAK1, JAK2, JAK3, JMJD1C, KCNQ1, KDM3B, KDR, KIF1B, KIT, KLF6, KLLN, KRAS, L2HGDH, LCK, LIG4, LMO1, LRIG3, LZTR1, MAF, MAFB, MAP2K1, MAP2K2, MAP2K4, MAX, MC1R, MDH2, MEN1, MET, MITF, MLH1, MN1, MPL, MRE11, MSH2, MSH3, MSH6, MTAP, MUC1, MUC5B, MUTYH, MYCN, NBN, NCOA4, NDRG1, NDRG4, NF1, NF2, NFIX, NHP2, NOP10, NOTCH1, NOTCH3, NR4A3, NRAS, NSD1, NTHL1, NTRK1, NTRK3, NYNRIN, OGG1, PALB2, PARN, PAX5, PAX6, PBRM1, PDGFRA, PDGFRB, PHF6, PHOX2B, PIK3CA, PML, PMS1, PMS2, POLD1, POLE, POLH, POT1, PPP1CB, PRDM1, PRDM9, PRF1, PRKAR1A, PRKN, PRSS1, PTCH1, PTCH2, PTEN, PTPN11, PTPRJ, RAD50, RAD51, RAD51B, RAD51C, RAD51D, RAF1, RASA1, RB1, RECQL, RECQL4, REST, RET, RHBDF2, RINT1, RIT1, ROS1, RPL11, RPL35A, RPL5, RPS10, RPS17, RPS19, RPS24, RPS26, RPS7, RTEL1, RUNX1, SAMD9, SBDS, SDHA, SDHAF2, SDHB, SDHC, SDHD, SEMA4A, SERPINA1, SETBP1, SETMAR, SFTPA1, SFTPA2, SH2B3, SH2D1A, SHOC2, SIX1, SLC25A13, SLX4, SMAD3, SMAD4, SMAD9, SMARCA2, SMARCA4, SMARCB1, SMARCE1, SMO, SOCS1, SOS1, SOS2, SPRED1, SPRTN, SQSTM1, SRP72, SRY, STAT3, STK11, SUFU, SYK, TBXT, TCF7L2, TERT, TET2, TFAP2A, TFE3, TGFBR1, TGFBR2, TINF2, TMEM127, TNFAIP3, TNFRSF11A, TP53, TRIM24, TRIM28, TRIM37, TRIP13, TSC1, TSC2, TSHR, TYK2, UROD, VANGL1, VHL, WAS, WIF1, WRAP53, WRN, WT1, XPA, XPC, XRCC2, XRCC3, YAP1, ZBTB16
